Gene lists read by software from the paper's tables and supplementary files (Rummagene). Names were converted to human gene symbols, whatever the organism studied; row order is not kept.

Genes (5): MAP3K1, ABCA1, TOLLIP, BCL11A, CD37
Column: v1.xml-Table_3-Gene

Paper: PMC4767612
